Paper: PMC7288970
Source: Rummagene, which extracts columns of genes from supplementary tables. Genes are given as human symbols even where the study used another organism, and not in the table's order.

Column: aging-12-103192-s001..docx-0-GeneName
Caption: and TIMP1 expression within 3 datasets (GSE66727, GSE100666, GSE105261). The results were shown in **Supplementary Table 1**
Genes (190): ABI3BP ACTA2 ADAM12 ANPEP APLP1 BASP1 BDNF BGN BMP1 CADM1 CALD1 CALU CAP2 CAPG CD44 CD59 CDH11 CDH2 CDH6 COL11A1 COL12A1 COL16A1 COL1A1 COL1A2 COL3A1 COL4A1 COL4A2 COL5A1 COL5A2 COL5A3 COL6A2 COL6A3 COL7A1 COL8A2 COMP COPA CRLF1 CTHRC1 CXCL1 CXCL12 CXCL6 DAB2 DCN DKK1 DPYSL3 DST ECM1 ECM2 EDIL3 EFEMP2 ELN EMP3 ENO2 FAP FAS FBLN1 FBLN2 FBLN5 FBN1 FBN2 FERMT2 FGF2 FLNA FMOD FN1 FOXC2 FSTL1 FSTL3 FUCA1 GADD45A GADD45B GAS1 GEM GJA1 GLIPR1 GPC1 GPX7 GREM1 HTRA1 ID2 IGFBP2 IGFBP3 IGFBP4 IL15 IL32 IL6 INHBA ITGA2 ITGA5 ITGAV ITGB1 ITGB3 ITGB5 JUN LAMA1 LAMA2 LAMA3 LAMC1 LAMC2 LGALS1 LOX LOXL1 LOXL2 LRP1 LRRC15 LUM MAGEE1 MATN3 MCM7 MFAP5 MGP MMP1 MMP14 MMP2 MMP3 MSX1 MXRA5 MYL9 MYLK NID2 NNMT NOTCH2 NT5E NTM OXTR PCOLCE PCOLCE2 PDGFRB PDLIM4 PFN2 PLAUR PLOD1 PLOD2 PLOD3 PMEPA1 PMP22 POSTN PPIB PRRX1 PTHLH PTX3 PVR QSOX1 RGS4 RHOB SAT1 SCG2 SDC1 SDC4 SERPINE1 SERPINE2 SERPINH1 SFRP1 SFRP4 SGCB SGCD SGCG SLC6A8 SLIT2 SLIT3 SNAI2 SNTB1 SPARC SPOCK1 SPP1 TAGLN TFPI2 TGFB1 TGFBI TGFBR3 TGM2 THBS1 THBS2 THY1 TIMP1 TIMP3 TNC TNFAIP3 TNFRSF11B TNFRSF12A TPM1 TPM2 TPM4 VCAM1 VCAN VEGFA VEGFC VIM WIPF1 WNT5A
